Paper: PMC7999832
Gene lists read by software from the paper's tables and supplementary files (Rummagene). Names were converted to human gene symbols, whatever the organism studied; row order is not kept.

Column: pharmaceutics-13-00381.nxml--Code
Caption: We report the list of carriers described in the IMPDs in **Table 2**  Carriers described in the IMPDsC1C2C3C4C5C6C7C8C9C10
Genes (8): C7, C9, C2, C6, C4A, C5, C3, C12orf57
